Paper: PMC8466811
Source: Rummagene, which extracts columns of genes from supplementary tables. Genes are given as human symbols even where the study used another organism, and not in the table's order.

Column: animals-11-02485.nxml--Gene_name
Caption: designed using Primer Premier 5.0 (Premier, Vancouver, Canada), and their sequences are listed in **Table 1**  Primer sequences for RT-PCRβ-actinLIPACTSBPSAPAPOBAPOA4VLDLRLRP2CD36FATP4
Genes (9): SLC27A4, CTSB, LIPA, CD36, APOA4, VLDLR, APOB, PSAP, LRP2
